Paper: PMC4866030
Source: Rummagene, which extracts columns of genes from supplementary tables. Genes are given as human symbols even where the study used another organism, and not in the table's order.

Column: 13148_2016_Article_219.nxml--Gene
Caption: Tables 2, 3, **4**  Significant mediating effects of gene methylation on IL-4 outcomeR 2Effect (a)BCL10IGF1RLCKcg05350315MAP3K14PIK3CDPIK3R2cg04610450PRKCZTLR6TNFRSF1BZAP70
Genes (10): IGF1R, PIK3R2, BCL10, LCK, ZAP70, PRKCZ, TLR6, TNFRSF1B, PIK3CD, MAP3K14
